Paper: PMC3634835
Gene lists read by software from the paper's tables and supplementary files (Rummagene). Names were converted to human gene symbols, whatever the organism studied; row order is not kept.

Column: pone.0061773.pdf-5-Mammalian_gene
Genes (23): ACTB, ANXA8, CAPN1, CDK5R1, CREBBP, CRYAB, DUSP1, ETS1, FOS, GSTO1, JUN, LBP, LOX, MAP4K4, MMP9, NR4A1, PUF60, RGS12, RRAD, SERPINE1, SOCS1, TH, WDR33
